Paper: PMC4780701
Source: Rummagene, which extracts columns of genes from supplementary tables. Genes are given as human symbols even where the study used another organism, and not in the table's order.

Column: pone.0144997.s013.docx-0-Closest_Gene; pone.0144997.s014.docx-0-Closest_Gene
Caption: in S8 and S9 Tables. The results for all 60 SNPs are presented in **S10 Table**  Association of the SNPs taken to stage II with MI.(DOCX)  Click here for additional data file
Genes (17): FILIP1L, CMSS1, SNCA, QKI, CTNNA3, GPC5, LRFN2, TTLL6, IGFBP3, FOXL1, BARD1, BARHL2, COL8A1, PLPPR5, CALCOCO2, ATXN1, DGKB
